Paper: PMC3834158
Gene lists read by software from the paper's tables and supplementary files (Rummagene). Names were converted to human gene symbols, whatever the organism studied; row order is not kept.

Column: pone.0079446.s001.docx-0-Gene
Caption: Real-Time PCR System (Applied Biosystems). Specific primer sequences for each gene are listed in **table S1**  (DOCX)  Click here for additional data file
Genes (12): ABCA1, ABCG1, APOA1, APOB, CROT, FASN, H6PD, LDLR, MMP12, NR1H3, PPARGC1A, SCARB1
